Paper: PMC11202224
Gene lists read by software from the paper's tables and supplementary files (Rummagene). Names were converted to human gene symbols, whatever the organism studied; row order is not kept.

Column: biomedicines-12-01355.nxml-Table_1-Gene_Symbol
Genes (10): ABCA4, CDHR1, CEP290, CNGA3, CNGB3, CRB1, DNAJC30, GPR179, RPGR, USH2A

Column: biomedicines-12-01355.nxml-Table_2-Gene_Symbol
Genes (14): BBS5, CHM, CLN3, CNGB3, EYS, KCNV2, PRPF31, PRPH2, RAB28, RP2, RPGR, RPGRIP1, TRPM1, USH2A
